Gene lists read by software from the paper's tables and supplementary files (Rummagene). Names were converted to human gene symbols, whatever the organism studied; row order is not kept.

Genes (14): WNT11 WNT4 FGF18 WNT5B DLX6 SMAD6 BMP4 FGF7 TCF7 FGF19 WNT2B FGF12 MSX1 DLX5
Column: fnmol-12-00090.nxml--Genes
Caption: signaling molecules from different stages of NC development might be affected by Wnt3a/Rspo2 treatment (**Table 1**)  Wnt3a/RSPO-2 induction in SK-N-BE(2)-C neuroblastoma cells (ERP023744; Szemes et al., 2018) can modulate gene regulatory network (GRN) modules of the developing neural crest (as identified in Martik and Bronner, 2017)ETS1SOX6TWIST1MYBMYCWNT11WNT5BWNT4WNT2BTCF7ZEB2LMO4WNT10AWNT6BMP4ASCL1

Genes (16): BMP4 TWIST1 WNT5B LMO4 MYC WNT11 ASCL1 WNT10A TCF7 ZEB2 WNT2B WNT4 ETS1 SOX6 WNT6 MYB
Column: fnmol-12-00090.nxml--Genes_1

Paper: PMC6476918
